Gene lists read by software from the paper's tables and supplementary files (Rummagene). Names were converted to human gene symbols, whatever the organism studied; row order is not kept.

Genes (5): ATF3, EIF2AK3, GAPDH, ATF4, ATF6
Column: 41419_2024_6973_MOESM1_ESM.docx-0-qPCR_primers

Paper: PMC11322666
